Paper: PMC10924960 (part 2 of 4)
Gene lists read by software from the paper's tables and supplementary files (Rummagene). Names were converted to human gene symbols, whatever the organism studied; row order is not kept.

Column: 41598_2024_56025_MOESM3_ESM.xlsx-LV_vs_RV_All-GeneID
Genes (2120): AAK1, AAMDC, AASS, ABAT, ABCA10, ABCA6, ABCA8, ABCA9, ABCB1, ABCC4, ABCC8, ABHD14B, ABHD17C, ABHD2, ABI2, ABI3BP, ABLIM2, ABLIM3, ABTB3, ACAA2, ACACB, ACAP1, ACCS, ACE2, ACER3, ACOT13, ACOT9, ACSF2, ACSL4, ACSM5, ACSS1, ACTA1, ACTMAP, ACTN2, ACTR2, ACTR3, ACTR8, ACVR1C, ADAM19, ADAM33, ADAMTS13, ADAMTSL2, ADAMTSL5, ADAT1, ADCY6, ADCYAP1R1, ADGRB3, ADGRG6, ADGRL2, ADGRL3, ADH1B, ADH1C, ADIPOQ, ADSS1, AFF4, AGBL3, AGK, AGO2, AGTPBP1, AGTR1, AJUBA, AKAP12, AKAP13, AKAP19, AKAP3, AKAP6, AKR1A1, AKR1C1, AKR1C2, AKT1, ALDH1A1, ALDH1A2, ALDH1B1, ALDH1L1, ALDH1L2, ALDH2, ALDH3A2, ALDH5A1, ALDH6A1, ALDOC, ALKBH1, ALPK3, ALS2, AMIGO2, AMOT, AMOTL1, ANG, ANGPT1, ANK3, ANKRD1, ANKRD2, ANKRD34C, ANKRD35, ANKRD44, ANKRD50, ANKRD65, ANP32A, ANP32B, ANP32E, ANTXR1, ANXA1, ANXA2, AOC3, AOX1, AP1G1, AP1G2, AP1S2, AP2M1, AP3M2, APBA2, APC, APOB, APOOL, AQP3, AREL1, ARFGEF3, ARHGAP1, ARHGAP15, ARHGAP21, ARHGAP25, ARHGAP35, ARHGAP5, ARHGEF10, ARHGEF12, ARHGEF17, ARHGEF26, ARHGEF4, ARHGEF6, ARID1A, ARIH1, ARK2N, ARL4A, ARMCX2, ARMCX3, ARMH3, ARMH4, ARRB1, ARRB2, ARSB, ARSD, ARSG, ART3, ART4, ART5, ASAP1, ASB18, ASCC3, ASIC1, ASPA, ASPG, ASPN, ASS1, ASTN2, ASXL2, ATF6, ATF7IP2, ATG13, ATG2B, ATP11A, ATP1A2, ATP1B1, ATP1B3, ATP23, ATP2B1, ATP2B4, ATP2C1, ATP5ME, ATP5PO, ATP6V1B2, ATP6V1C1, ATP6V1D, ATP7B, ATP8B1, ATP8B4, ATP9A, ATRX, ATXN1L, ATXN7, AUNIP, AUTS2, AVEN, AVPR1A, AXL, AZIN1, B3GNT5, B4GALT6, BAALC, BACE1, BAD, BAMBI, BAZ1B, BBX, BCAR3, BCHE, BCL2, BCL6, BCL9, BDH1, BDNF, BDP1, BEX2, BGN, BICC1, BICD1, BIN1, BIRC3, BIRC6, BLM, BLOC1S1, BLTP3B, BMF, BMP2, BMP7, BMPER, BNIP3L, BOLA3, BORCS5, BPNT2, BRD10, BRD4, BRINP1, BRINP2, BRSK1, BST1, BTBD9, BUB1, C10orf71, C14orf132, C16orf89, C17orf58, C19orf12, C1GALT1, C1GALT1C1L, C1QL1, C1R, C1RL, C1S, C1orf105, C1orf198, C21orf91, C2CD3, C3, C4A, C4B, C5AR1, C5orf22, C5orf46, C7, C8orf34, CABLES1, CACHD1, CACNA1C, CACNA1E, CACNA1G, CACNA2D1, CACNA2D3, CACUL1, CACYBP, CADM1, CADM3, CALD1, CALU, CAMSAP2, CAP2, CAPG, CAPN10, CAPN14, CARNS1, CAST, CAVIN4, CBL, CBLB, CCDC136, CCDC138, CCDC163, CCDC190, CCDC57, CCDC63, CCDC69, CCDC74A, CCL13, CCL2, CCN3, CCND1, CCND2, CCNG1, CCPG1, CCSER2, CD248, CD274, CD34, CD5L, CD99, CDC14B, CDC14C, CDC27, CDC42EP3, CDC42EP4, CDH13, CDH19, CDH2, CDH6, CDHR1, CDHR3, CDK12, CDK13, CDK20, CDK5RAP3, CDK8, CDNF, CDO1, CDON, CDS2, CDYL2, CEBPA, CEL, CELF1, CENPA, CENPX, CEP104, CEP112, CEP126, CEP192, CEP85L, CERT1, CFAP251, CFAP263, CFAP61, CFAP70, CFD, CFI, CFL2, CFTR, CHADL, CHAF1B, CHD3, CHGB, CHI3L2, CHL1, CHML, CHN1, CHODL, CHRDL1, CHRDL2, CHRNA10, CHTOP, CIDEA, CIDEC, CIMAP3, CIROZ, CKAP2, CKAP4, CKAP5, CKS1B, CLASP1, CLCN6, CLDN11, CLEC2D, CLEC4F, CLGN, CLIC5, CLIC6, CLMP, CLPB, CLSTN2, CLSTN3, CLU, CMBL, CMC1, CMTM4, CMTM5, CMYA5, CNKSR3, CNN1, CNNM2, CNNM4, CNOT6, CNOT6L, CNPY4, CNRIP1, CNTFR, CNTN1, CNTNAP1, CNTNAP2, COBL, COL11A2, COL15A1, COL19A1, COL21A1, COL24A1, COL27A1, COL28A1, COL4A1, COL4A3, COL4A4, COL6A1, COL6A2, COL6A6, COL9A3, COLEC11, COLGALT2, COLQ, COMMD8, COMP, COPA, COPS6, COPZ2, COQ10B, COQ8A, COQ8B, CORO2B, COX10, COX14, COX15, COX7A1, COX7B, CP, CPA3, CPAP, CPEB4, CPNE3, CPNE8, CPOX, CPQ, CPSF2, CPVL, CPXM1, CRADD, CREB3L1, CREB5, CRIM1, CRIP3, CRISPLD2, CRK, CRYL1, CRYM, CSGALNACT1, CSRNP3, CSRP1, CSRP2, CSRP3, CST3, CTHRC1, CTIF, CTNNA1, CTNNBIP1, CTNNBL1, CTNND2, CTPS2, CTSC, CTSG, CTSL, CTTNBP2NL, CTXND1, CUX1, CXCL14, CYB561, CYB561A3, CYB5A, CYB5R1, CYBA, CYBRD1, CYLD, CYP26B1, CYP27A1, CYP2J2, CYP46A1, CYP4B1, CYP4X1, CYRIB, CZIB, DAAM1, DAPK1, DAPK2, DAPK3, DARS2, DAZAP2, DBI, DCAF1, DCAF7, DCBLD2, DCLK1, DCLK2, DCN, DCTN1, DDAH1, DDB1, DDN, DDR2, DELE1, DENND2B, DENND2D, DEPP1, DGAT2, DGKD, DHCR24, DHDDS, DHRS9, DHX32, DHX8, DIAPH1, DIAPH2, DIO2, DIP2B, DIRAS3, DLAT, DLG1, DLGAP1, DLK1, DLL1, DMD, DMKN, DNAAF3, DNAAF9, DNAJA4, DNAJB11, DNAJB4, DNAJB5, DNAJC19, DNAJC5G, DNAJC6, DNALI1, DOCK1, DOCK11, DOCK5, DOCK8, DOK5, DOK6, DPCD, DPP3, DPP4, DPP6, DPT, DPY19L4, DPY30, DST, DSTYK, DUSP15, DUSP16, DUSP3, DUSP8, DYNC1H1, DYRK1B, DYSF, E2F5, EBF1, EBF2, ECH1, ECHDC2, ECM1, ECM2, ECRG4, EDA2R, EDIL3, EDNRA, EEA1, EEF1AKMT1, EEIG1, EFEMP1, EFHC2, EFNA5, EFR3B, EFS, EGLN3, EGR1, EHBP1, EHBP1L1, EIF1B, EIF2S3, EIF4EBP1, EIF4G3, ELK4, ELMOD3, ELOVL7, ELP1, EMC3, EMILIN3, EMP2, ENAH, ENC1, ENDOD1, ENPEP, ENSA, ENTPD4, EPB41L2, EPB41L4B, EPG5, EPHA7, EPHB1, EPHB2, EPHB6, EPHX1, EPM2A, EPS8, ERBB2, ERBB3, ERBB4, ERBIN, ERC1, ERCC1, ERCC5, EREG, ERICH5, ERVMER34-1, ESM1, ESR1, ESR2, ESRRB, ETFB, ETV1, EVL, EXOC6B, EXOG, F13A1, F2R, F2RL1, F2RL2, F3, F8, FADS2, FAIM2, FAM110B, FAM110C, FAM120A, FAM149A, FAM169A, FAM174B, FAM177A1, FAM180A, FAM216B, FAM219A, FAM219B, FAM220A, FAM229B, FAM241B, FAM81A, FAM81B, FAM89A, FANCF, FARP1, FASN, FAT1, FBLN1, FBLN2, FBLN5, FBN2, FBXL7, FBXO17, FBXO21, FBXO27, FBXO30, FBXO38, FBXO9, FBXW11, FCGRT, FCHSD1, FDFT1, FDPS, FDXACB1, FECH, FER1L6, FERMT1, FEZ2, FGF1, FGF10, FGF7, FGF9, FGFR2, FGFR4, FHL1, FHL2, FILIP1, FILIP1L, FKBP7, FLNC, FMO2, FMO5, FNDC1, FNDC3B, FNDC5, FNIP1, FOS, FOSB, FOXJ3, FOXO3B, FRAT2, FREM1, FRMD3, FRY, FSD1L, FST, FSTL3, FTL, FUNDC2, FUZ, FYB2, FYTTD1, G0S2, G3BP1, GAB2, GABBR1, GABRB1, GALC, GALK1, GALNT15, GALNT18, GALNT8, GAREM1, GARNL3, GARRE1, GAS1, GATA6, GATAD2B, GATB, GATM, GBE1, GCA, GCLC, GCNA, GDA, GDAP2, GDF11, GDF7, GDPD2, GEMIN4, GFOD2, GFPT1, GFRA1, GFRA2, GFRA3, GGA2, GGTA1, GHITM, GHR, GIPR, GJC1, GLDN, GLG1, GLI3, GLIPR2, GLIS3, GLRB, GLS, GLT8D2, GLUD1, GNAI1, GNAL, GNAO1, GNL2, GNL3L, GNS, GOLGA3, GOLIM4, GOPC, GORASP1, GORASP2, GOSR1, GOT2, GPA33, GPAT3, GPC3, GPC4, GPC5, GPD1, GPIHBP1, GPNMB, GPR108, GPR137B, GPR137C, GPR161, GPR27, GPR85, GPRC5A, GPRC5B, GPRIN3, GPSM2, GPT2, GPX3, GRAP2, GRB14, GRB2, GRB7, GRIA3, GRID1, GRIN2A, GRK5, GRXCR2, GSK3B, GSN, GSTM2, GSTM5, GTF3A, GTF3C1, GTF3C5, GUCA1C, GUCY2C, GYG1, GYG2, GYS1, GZF1, H2AJ, H2AZ1, H2BC11, H2BC15, H2BC21, H2BC6, H3-3B, H3C6, H4C8, HAAO, HACD1, HAND2, HAS2, HBEGF, HCCS, HCN2, HDAC9, HDGFL3, HEATR5B, HECW2, HEG1, HENMT1, HERC1, HEXB, HFE, HIF1AN, HINT1, HIPK2, HK1, HK2, HLA-DMA, HMCN1, HMGCLL1, HMGCR, HMGN5, HMOX2, HNMT, HPN, HPRT1, HPS1, HPS5, HS2ST1, HSBP1L1, HSCB, HSD11B1, HSD11B2, HSD17B10, HSD17B11, HSPA12A, HSPA2, HSPA4, HSPA4L, HSPB3, HSPD1, HSPH1, HTR4, HTRA3, HUWE1, IBA57, ICMT, IDH1, IDNK, IER3, IFI35, IFT57, IFT74, IFT81, IGDCC4, IGF1R, IGFBP2, IGFBP4, IGFBP6, IGSF1, IGSF10, IGSF11, IGSF5, IKZF2, IL15, IL15RA, IL16, IL17RD, IL1RAP, IL20RA, IL33, IL6R, ILDR2, IMPA2, ING2, INHA, INPP4B, INPP5F, INSR, INSYN1, INTS2, IQGAP2, IRF6, IRGQ, ISLR, ITGA11, ITGA5, ITGA6, ITGAV, ITGB6, ITGBL1, ITPK1, ITPKC, ITPRIP, ITSN1, IVNS1ABP, JAK1, JAK2, JAZF1, JCHAIN, JHY, JMY, JOSD2, JPH2, KANSL1, KATNIP, KBTBD8, KCNA2, KCNA4, KCNAB2, KCNC4, KCNJ2, KCNJ4, KCNK1, KCNK3, KCNK5, KCNMB4, KCNN2, KCNN3, KCNT1, KCTD7, KIAA0040, KIAA0586, KIAA1191, KIAA1549, KIAA1958, KIDINS220, KIF13A, KIF13B, KIF18B, KIF1A, KIF1B, KIF26B, KIF3A, KIFBP, KIZ, KLF12, KLHDC3, KLHL12, KLHL13, KLHL18, KLHL32, KLHL34, KLHL36, KLK14, KLKB1, KPNA1, KPNA4, KPNA6, KRAS, KY, KYAT3, L3MBTL3, LAD1, LAMA4, LAMB1, LAMC2, LAPTM4A, LARP1, LARP4, LARP6, LCK, LCOR, LDB2, LEP, LEPROTL1, LETM1, LGALS12, LGALS3, LGALS8, LGALSL, LGI4, LGMN, LGR6, LIN52, LIN7A, LINGO1, LLPH, LMAN1L, LMBR1, LMLN, LMO1, LMO3, LMO4, LMOD2, LMTK2, LNPEP, LNX1, LNX2, LOC400499, LONRF2, LOX, LOXL2, LPAR1, LPCAT2, LPCAT4, LPL, LRBA, LRFN5, LRIG2, LRIG3, LRMDA, LRP1, LRRC1, LRRC17, LRRC38, LRRC49, LRRC4C, LRRN3, LRSAM1, LRTM3, LSMEM1, LTB4R, LTBP2, LUZP1, LYRM9, MAB21L1, MACF1, MAFB, MAGI1, MAGI3, MAGIX, MALL, MAN1A1, MAN1B1, MAP2K5, MAP3K20, MAP3K3, MAP3K7CL, MAP3K9, MAP4, MAP4K4, MAPK1, MAPK10, MAPK4, MAPRE1, MAPRE2, MAPT, MARCHF11, MARCHF3, MARK3, MARS1, MARS2, MAST4, MATN2, MB, MB21D2, MBD2, MBP, MCAM, MCF2, MCL1, MCM6, MCOLN3, MDFIC, MED13, MED14, MED17, MEGF6, MEGF9, MEIS1, MEMO1, MEST, METTL16, METTL21A, METTL6, MFAP3, MFGE8, MFN2, MFSD11, MGAT3, MGP, MGST1, MICAL2, MID1IP1, MIPEP, MISFA, MKRN2OS, MLF1, MLLT11, MLLT3, MMP11, MMP16, MMP19, MMP2, MMS19, MOB1A, MON1B, MORC4, MORN4, MOSPD1, MPC1, MPP3, MPP7, MPRIP, MPZL2, MRC2, MRO, MRPL24, MRPL27, MRPL42, MRPL48, MRPS28, MRPS30, MRPS6, MSRA, MSRB3, MSX2, MT1M, MT1X, MT3, MTCL1, MTHFD2L, MTIF3, MTM1, MTMR1, MTMR2, MTMR9, MTOR, MTPN, MTUS2, MXRA5, MYBL1, MYBPC1, MYBPHL, MYC, MYEF2, MYH10, MYH15, MYH6, MYL12A, MYL2, MYL3, MYO18B, MYOCD, MYOF, MYOM1, MYORG, MYPN, MYRIP, MZT2A, NAA38, NAALAD2, NACC2, NAF1, NANOS1, NARS1, NBEA, NBEAL1, NBPF8, NCALD, NCAM2, NCBP2AS2, NCBP3, NCOA2, NCOA6, NCOR1, NCR3LG1, NDE1, NDRG4, NDUFAF2, NDUFAF8, NDUFB1, NDUFB2, NDUFS6, NEBL, NEDD4L, NEGR1, NEIL1, NEK11, NENF, NES, NEU3, NF1, NF2, NFATC4, NFU1, NFXL1, NHERF1, NHS, NHSL1, NIBAN1, NINJ2, NINL, NIPBL, NLGN1, NLK, NME5, NMRAL1, NMRK2, NOM1, NOP58, NOP9, NOS1, NOSTRIN, NOVA1, NOXA1, NPAS2, NPPA, NPPB, NPR3, NPTXR, NQO1, NR1D2, NR1H3, NRXN1, NSD2, NSF, NSUN2, NSUN7, NT5M, NTAN1, NTHL1, NTM, NTRK2, NTRK3, NUDC, NUDT16, NUDT4, NUFIP2, NUP188, NUP62CL, NUPR1, NXN, NXPH3, NXPH4, OAF, ODAD4, OGDHL, OLFM1, OLFML1, OLFML2A, OLFML3, OPA1, OPCML, OPN4, ORC2, ORMDL3, OSBPL6, OSR1, OSR2, OTOGL, OTUD7A, OTUD7B, OXCT1, OXNAD1, P2RX6, P2RY1, P2RY11, P3H2, PABIR2, PACS1, PAFAH1B2, PAFAH2, PAG1, PAICS, PAMR1, PAN2, PANK3, PAPLN, PARM1, PARP1, PARP3, PARP8, PATJ, PATL1, PATL2, PAWR, PBX1, PCDH12, PCDH18, PCDH7, PCDH9, PCDHGA1, PCDHGA2, PCDHGA3, PCED1A, PCGF5, PCID2, PCK1, PCK2, PCLO, PCNX4, PCOLCE, PCSK2, PCSK6, PCYT1A, PDCD1LG2, PDCD2L, PDCD5, PDE10A, PDE11A, PDE12, PDE1A, PDE2A, PDE3B, PDE4DIP, PDE5A, PDE6A, PDE8B, PDGFC, PDGFRA, PDHX, PDK1, PDK3, PDLIM1, PDLIM2, PDZD2, PDZD8, PEAK1, PECR, PEG10, PERP, PEX11A, PEX12, PEX26, PFDN5, PFKFB2, PFKFB3, PGAM1, PGAP4, PGM5, PGRMC1, PHACTR3, PHC3, PHF11, PHGDH, PHLPP2, PHTF1, PI4K2A, PIAS2, PICALM, PID1, PIGG, PIH1D1, PIP4K2C, PITPNC1, PJVK, PKHD1L1, PLA2G4F, PLA2G5, PLAAT3, PLAAT4, PLAAT5, PLAC9, PLAGL2, PLBD2, PLCB2, PLCD3, PLCE1, PLCH1, PLD6, PLEKHA2, PLEKHA3, PLEKHB2, PLEKHJ1, PLEKHO1, PLIN1, PLIN5, PLK2, PLP1, PLP2, PLTP, PLXNA3, PMM2, PMP2, PMVK, PNMA1, PNMA2, PNMT, PNPLA7, PNPO, PODN, POF1B, POGLUT3, POLE4, POLH, POLR1A, POLR1G, POLR2A, POLR2M, POLR3D, POLR3GL, POMC, POMGNT1, POPDC1, PPARA, PPARG, PPFIA4, PPIF, PPIL1, PPM1K, PPP1R12C, PPP1R1A, PPP1R3C, PPP1R3E, PPP1R9A, PPP2CA, PRDX1, PRDX4, PRDX5, PRELID2, PREP, PREPL, PRKAA2, PRKAR1A, PRKAR1B, PRKCA, PRKCD, PRKDC, PROCR, PROM1, PROS1, PROSER1, PRPSAP1, PRPSAP2, PRRG4, PRRT2, PRSS23, PSD4, PSMA3, PSMB1, PSMD8, PSME1, PSME2, PSTK, PTCD3, PTDSS1, PTGER3, PTGES, PTGIS, PTH1R, PTN, PTP4A1, PTPN1, PTPN11, PTPN13, PTPN14, PTPN21, PTPN3, PTPN5, PTPRE, PTPRF, PTPRJ, PTPRK, PTPRM, PTPRS, PTPRU, PTRH2, PTRHD1, PTTG1IP, PUDP, PXDN, PXN, PXYLP1, PYGL, PYGM, PYM1, QPCT, QSER1, R3HDM2, RAB11FIP5, RAB13, RAB15, RAB20, RAB21, RAB28, RAB33A, RAB3A, RAB3IL1, RAB3IP, RAB4A, RAB9B, RABGAP1, RABGAP1L, RAD21, RAD9A, RAI2, RALGAPA2, RALGDS, RANBP10, RANBP3L, RAP2A, RAPGEF2, RAPGEF4, RARRES1, RARRES2, RASA2, RASA3, RASD2, RASGRP2, RASL11A, RASL11B, RBBP5, RBBP9, RBIS, RBMXL1, RBP1, RBP4, RBX1, RC3H2, RCAN1, RCBTB2, RCN1, RDH5, RECK, REEP2, REPS2, RERE, RESF1, REST, RET, REV1, REXO5, RFC2, RFX5, RGMA, RGP1, RGS10, RGS4, RGS9BP, RHAG, RHNO1, RHOD, RHOU, RICTOR, RIIAD1, RIMKLA, RIN3, RIPOR2, RLIM, RMC1, RMND5A, RND2, RNF115, RNF123, RNF130, RNF146, RNF157, RNF217, RNF34, RNF38, RNF43, RNMT, ROBO1, ROBO2, ROBO3, ROCK1, ROPN1, ROR1, RORB, RORC, RPL10A, RPL11, RPL12, RPL13A, RPL15, RPL18A, RPL23, RPL24, RPL26, RPL27, RPL27A, RPL30, RPL31, RPL32, RPL34, RPL35, RPL37, RPL4, RPL5, RPL6, RPLP0, RPN1, RPS11, RPS13, RPS17, RPS20, RPS21, RPS27, RPS3A, RPS5, RPS6, RPS6KA2, RPS7, RPS8, RPS9, RPSA, RRAGD, RRAS2, RRP12, RSPO3, RTN2, RUBCN, RUNX1, RUNX2, RXRA, RXRB, RYR2, S100A10, S100A13, S100A4, S100B, S1PR1, S1PR3, SAA1, SACK1B, SACS, SAE1, SALL2, SAMD12, SAMD4A, SAMHD1, SAMTOR, SBDS, SBK3, SBNO1, SCAF8, SCAMP5, SCARA5, SCD, SCD5, SCN2B, SCN3A, SCN3B, SCN5A, SCO1, SCPEP1, SCRN1, SCUBE3, SCYL2, SDC4, SDE2, SDHAF2, SDR42E1, SEC31A, SEL1L3, SELENBP1, SELENOI, SELENOP, SEMA3A, SEMA3D, SEMA5B, SENP2, SENP5, SEPTIN8, SERBP1, SERPINA5, SERPINB6, SERPINE1, SERPINE2, SERPING1, SETD7, SEZ6L, SF3B3, SFRP1, SFRP4, SFSWAP, SGCE, SGCG, SGMS2, SH3BP2, SH3D19, SH3RF3, SH3TC2, SHISA3, SHISA4, SHMT2, SHROOM3, SIAH2, SIGLEC1, SIK3, SIL1, SINHCAF, SIPA1L1, SIRPA, SLAIN2, SLC12A2, SLC15A2, SLC19A3, SLC1A5, SLC24A3, SLC25A13, SLC25A14, SLC25A23, SLC25A26, SLC25A28, SLC25A30, SLC25A33, SLC25A34, SLC25A5, SLC26A9, SLC27A6, SLC29A4, SLC2A10, SLC2A12, SLC2A5, SLC30A2, SLC30A3, SLC35A1, SLC35F5, SLC35G1, SLC36A1, SLC36A2, SLC38A1, SLC38A4, SLC38A5, SLC38A7, SLC43A1, SLC45A3, SLC47A1, SLC49A3, SLC4A3, SLC66A3, SLC6A4, SLC6A6, SLC7A1, SLC7A11, SLC8A1, SLC9A1, SLC9A9, SLCO2A1, SLCO2B1, SLIT2, SLIT3, SLK, SLMAP, SLN, SMAD9, SMAP2, SMARCC1, SMARCD2, SMG5, SMIM3, SMOC1, SMTNL2, SMYD2, SMYD5, SNAI2, SNAP23, SNAP91, SNAPC1, SNAPC3, SNCA, SNCG, SNIP1, SNRNP25, SNRNP48, SNX12, SNX24, SNX7, SOCS2, SORBS1, SORBS2, SORCS1, SORL1, SORT1, SOS2, SOSTDC1, SOX11, SOX6, SOX9, SP140L, SPATS2L, SPG11, SPIDR, SPINT1, SPIRE1, SPMIP1, SPOCK3, SPRING1, SPSB4, SPTBN1, SPTLC2, SRC, SREBF1, SREBF2, SRF, SRGAP3, SRL, SRPK2, SSH2, ST3GAL4, ST3GAL5, ST3GAL6, ST6GAL1, ST6GALNAC4, ST8SIA1, ST8SIA2, ST8SIA5, STAM, STARD10, STARD13, STAT4, STAT6, STAU1, STC1, STEAP4, STIM1, STK32A, STK38L, STK39, STMN1, STON2, STRIT1, STRN, STS, STXBP5, STXBP6, STYXL2, SUCLG2, SULT1A2, SUSD1, SUSD4, SUSD6, SUV39H2, SVEP1, SVIL, SWAP70, SYBU, SYNC, SYNDIG1, SYNE3, SYNM, SYNPO, SYNPO2L, SYNRG, SYPL2, SYT11, TACR2, TAF8, TANC1, TANC2, TANGO2, TAOK1, TASOR2, TBC1D20, TBC1D9, TBCD, TBL1XR1, TBX18, TC2N, TCAF1, TCAIM, TCEA3, TCF19, TCF21, TCP11L2, TCTN1, TEAD3, TENM4, TENT4B, TENT5C, TESC, TESPA1, TF, TFPI, TGFB2, TGFBR3, TGOLN2, THAP3, THBS4, THNSL1, THRSP, THSD4, THTPA, THY1, TIAM1, TIMM8A, TIMP3, TIMP4, TIPE3, TJP1, TKT, TKTL1, TLL1, TMED4, TMEFF2, TMEM101, TMEM108, TMEM119, TMEM127, TMEM132B, TMEM132C, TMEM164, TMEM18, TMEM185B, TMEM205, TMEM220, TMEM255A, TMEM272, TMEM37, TMEM45A, TMEM54, TMEM71, TMEM74, TMOD2, TMT1B, TNFAIP1, TNFAIP2, TNFRSF11B, TNFRSF12A, TNFRSF13C, TNFRSF19, TNFRSF21, TNFSF13B, TNFSF4, TNIP2, TNK1, TNN, TNNI3, TNNT1, TNNT2, TNNT3, TNRC6B, TOGARAM2, TOMM7, TOR1AIP2, TOX, TP53I3, TP53INP2, TP63, TPD52L1, TPP1, TPRG1, TPRKB, TPSAB1, TRAF6, TRAPPC12, TRARG1, TRHDE, TRIB1, TRIB2, TRIM16, TRIM35, TRIM44, TRIM45, TRIM55, TRIM7, TRIP11, TRMT10B, TRPC4, TRUB1, TSC22D1, TSC22D2, TSKU, TSPAN12, TSPAN5, TSPAN7, TSPAN9, TSPYL1, TSPYL4, TST, TTC28, TTC39A, TTC39C, TTC9, TTR, TTYH2, TUBA3E, TUBA4A, TUFT1, TULP4, TUSC1, TXN, TYRO3, TYRP1, UBA1, UBAC2, UBASH3B, UBE2H, UBE2Q2, UBE2W, UBE3B, UBN2, UBQLN1, UBQLN2, UBR1, UBXN10, UCK2, UCKL1, UCP3, UFD1, ULK3, ULK4, UNC45B, UNC5B, UNC5C, UQCC5, UQCR11, UQCRB, URB1, USB1, USF3, USP11, USP13, USP22, USP38, USP46, USP5, USP6NL, USP9X, UST, UTRN, UXS1, VAMP1, VAMP5, VAMP8, VASH2, VCAM1, VCL, VCP, VCPIP1, VEGFC, VEGFD, VGLL2, VGLL3, VIPAS39, VIPR1, VIRMA, VIT, VPS41, VPS45, VPS8, VSIG10, VSNL1, VSTM4, VTI1A, VWA5A, WDR27, WDR37, WDR62, WDR74, WDR82, WEE1, WIPF2, WIPF3, WIPI1, WNT2B, WNT5B, WSCD1, WSCD2, WWOX, WWP2, XIRP1, XIRP2, XPNPEP2, XPNPEP3, XPR1, XRCC2, XTBD1, YAF2, YBX3, YIPF4, YIPF5, YLPM1, YPEL1, YPEL2, YWHAB, YWHAQ, ZBTB38, ZBTB47, ZBTB7C, ZC3H10, ZC4H2, ZCCHC17, ZDHHC16, ZDHHC3, ZDHHC9, ZEB1, ZFAND3, ZFHX3, ZFP91, ZFX, ZFYVE19, ZFYVE27, ZKSCAN1, ZMAT3, ZMYM4, ZNF106, ZNF133, ZNF273, ZNF274, ZNF28, ZNF280B, ZNF395, ZNF423, ZNF460, ZNF462, ZNF514, ZNF521, ZNF611, ZNF629, ZNF676, ZNF682, ZNF703, ZNF727, ZNF728, ZNF774, ZNF799, ZNF808, ZNF827, ZNF846, ZNF862, ZNFX1, ZPR1, ZYG11B
